Paper: PMC11513562
Gene lists read by software from the paper's tables and supplementary files (Rummagene). Names were converted to human gene symbols, whatever the organism studied; row order is not kept.

Column: main.nxml-Table_5-CRITERIA
Genes (5): C3 C2 C4A C6 C5
